Paper: PMC8741844
Gene lists read by software from the paper's tables and supplementary files (Rummagene). Names were converted to human gene symbols, whatever the organism studied; row order is not kept.

Column: ijbsv18p0637s2.xlsx-3_397_DEmRNAs-sheet_3_397_DE-mRNAs_screened_by_GEO2R_from_GSE101728
Caption: Supplementary table 2  Click here for additional data file
Genes (341): AACS AATF ABCA10 ABI3BP ACADVL ACKR4 ACMSD ADAMTS13 ADCK2 ADGRB3 ADGRG7 ADRA1A AIFM2 AJAP1 ALG3 ALKAL2 AMIGO3 ANGPTL6 ANKRD55 ANXA8 AOC3 AP3M2 APOF APP ARF4 ARFRP1 ARMC6 ASGR1 ASGR2 ASPRV1 ATP13A4 AURKB AVPI1 B3GNT5 BANF1 BCL7A BDH2 BEND4 BHMT C14orf180 C1QTNF7 C7 C8A CADM2 CAMK2B CAMK2D CAMK4 CAP2 CCDC137 CCL23 CCNB2 CD1D CD302 CD34 CD4 CDC20 CDC25C CDCA3 CDCA8 CDH13 CDH19 CDK16 CDK5R1 CENPA CFAP251 CFL1 CFP CHST4 CLDN10 CLEC4G CLEC4M CLIC6 CLSTN2 COL6A6 CPB1 CSNK1D CTNNA3 CXCL14 CYBC1 CYP26A1 DACH1 DAP3 DBH DBT DCN DHX57 DIAPH3 DLG2 DMD DNAAF5 DNAJB11 DNALI1 DPH2 DPM2 DPT DVL3 EDNRB EFCC1 EFNB3 EGR1 EIF3B ELOVL1 ENKD1 ENTREP2 EPHB1 ERCC2 ESM1 ESRRG FAM241B FANCC FCGR2B FCGR2C FCN2 FERMT2 FIGNL1 FLVCR1 FOLH1 FOXF1 FOXK2 FREM2 FUZ GABRD GCNT3 GDF2 GIMAP4 GIMAP7 GLS2 GLYCTK GNMT GNRH2 GPM6A GPM6B GPR26 GPRIN1 GRAMD1C GREM2 GRIA3 GSPT2 GTF2IRD1 HAND2 HDAC11 HGF HHIP HJURP HKDC1 HMCN2 HMGCLL1 HRAS HSD17B2 IER2 IGSF3 IKBKG ITGA9 ITIH2 IZUMO4 JPT1 KCNK17 KCNN2 KLRF1 KMO KPNA2 LAG3 LHX2 LIFR LPA LRAT LRP11 LRRK2 LRRN3 LYVE1 MAFG MED27 MEGF10 MELK MESP1 MMUT MRC1 MRGPRF MS4A6A MSANTD3 MT1F MTFP1 MTHFD1L MTUS2 MUC6 MXRA5 MYCT1 MYEOV MYO10 MYOM2 MYOT NABP2 NAP1L3 NAT1 NCAM1 NECAB3 NEIL3 NME5 NOL6 NOP2 NPY5R NTF3 NTN4 NTRK3 OIP5 OLFML3 P3H2 PAMR1 PCDH9 PCNX1 PCOLCE PDE1A PDE7B PDGFRA PDZRN4 PHACTR3 PITPNM3 PKMYT1 PLEKHG6 PLGLB2 PLP1 PLPP4 PLVAP POC1A POLR1G PRC1 PRDM12 PRIMA1 PRMT3 PROM1 PRSS2 PRSS3 PTPDC1 PTPRD PVALB RASAL3 RBFA RBM24 RBMS3 RCBTB2 RDH5 RDM1 RFX8 RIPOR3 RPS6KA6 RSPH10B RSPO3 RTL5 RUNX1T1 SAC3D1 SAE1 SCN7A SEC62 SEMA6D SFRP1 SFRP5 SHD SIDT1 SKA1 SLC16A4 SLC18A2 SLC25A43 SLC26A6 SLC39A2 SLC41A3 SLC50A1 SLITRK6 SMYD5 SNCA SNX2 SPC24 SPRY2 SQLE SQSTM1 SRPX SRXN1 SSC5D SSUH2 STAB1 STC1 STEAP3 STEAP4 STX1A SULF2 SVEP1 SYNE1 SYT1 SYT9 TAF6 TAL2 TAPT1 TBCE TBXA2R TCIM TDO2 TDRKH TESK2 TGIF2-RAB5IF THBD THBS4 TKT TLCD1 TLCD4 TMBIM1 TMED9 TMEM106C TMEM121 TMEM254 TMEM70 TMEM97 TNXB TOMM40L TOP2A TRIM47 TSLP TTC39A TUBB4B TXN TXNIP TXNRD1 UBE2C UBE2M UNK UNKL VASH2 VPS13B VSIG2 VTCN1 WDHD1 WDR4 WFDC1 XK XTBD1 ZBTB33 ZEB2 ZFP1 ZGPAT ZNF511 ZNF540 ZNF544 ZRANB1

Column: ijbsv18p0637s2.xlsx-7_154_overlapping_DE-mRNAs-sheet_7_154_overlapping_mRNAs_based_on_the_intersection_of_sheet_3_and_sheet_5; ijbsv18p0637s2.xlsx-9_1799_predicted_miRNAs-sheet_9_1799_miRNAs_and_4579_mRNA-miRNA_interaction_predicted_by_154_mRNAs_sheet_7
Caption: Supplementary table 2  Click here for additional data file
Genes (154): AATF ACADVL ADCK2 AIFM2 AJAP1 ALG3 ANXA8 APOF APP ARF4 ASGR1 ASGR2 ATP13A4 AURKB B3GNT5 BCL7A BDH2 BEND4 C14orf180 C8A CADM2 CAMK2D CAMK4 CCDC137 CCNB2 CD34 CDC20 CDC25C CDCA8 CDH13 CDK16 CDK5R1 CFAP251 CFL1 CLDN10 CLEC4G CLSTN2 CSNK1D DAP3 DBT DHX57 DMD DNAAF5 DNALI1 DPM2 DVL3 EIF3B ELOVL1 ESM1 FANCC FCGR2B FCN2 FERMT2 FIGNL1 FLVCR1 FOXK2 GIMAP4 GPM6A GPM6B GPR26 GPRIN1 GREM2 HAND2 HDAC11 HGF HHIP HMGCLL1 HRAS IER2 IGSF3 IKBKG ITGA9 KMO KPNA2 LHX2 LIFR LRAT LRP11 LYVE1 MAFG MELK MMUT MSANTD3 MTFP1 MTUS2 MYEOV MYO10 MYOM2 NABP2 NCAM1 NOL6 NOP2 NTRK3 OIP5 PCDH9 PDGFRA PDZRN4 PITPNM3 PKMYT1 POC1A PRIMA1 PRMT3 PTPDC1 PTPRD RBMS3 RUNX1T1 SAC3D1 SAE1 SEC62 SEMA6D SFRP1 SFRP5 SLC16A4 SLC25A43 SLC41A3 SMYD5 SNCA SNX2 SPC24 SPRY2 SQSTM1 SRXN1 STEAP3 STEAP4 SYNE1 SYT1 TAF6 TBXA2R TKT TLCD4 TMED9 TMEM106C TMEM254 TMEM97 TOMM40L TOP2A TRIM47 TSLP TTC39A TUBB4B TXN TXNIP UBE2M UNK UNKL WDR4 XTBD1 ZBTB33 ZEB2 ZFP1 ZNF511 ZNF540 ZNF544 ZRANB1

Column: ijbsv18p0637s2.xlsx-14_133_overlapping_mRNAS-sheet_14_133_overlapping_mRNAs_based_on_the_ontersection_of_154_mRNAs_sheet_7_and_6657_mRNAs_sheet_12; ijbsv18p0637s2.xlsx-19_survivalanalysis_of_133mRNAs-Sheet_19_survival_analysis_of_133_mRNAs_sheet_14_using_ENCORI
Caption: Supplementary table 2  Click here for additional data file
Genes (133): AATF ACADVL ADCK2 AIFM2 AJAP1 ALG3 ANXA8 APOF APP ARF4 ASGR1 ASGR2 ATP13A4 AURKB B3GNT5 BCL7A BEND4 C8A CADM2 CAMK2D CAMK4 CCDC137 CCNB2 CD34 CDC20 CDC25C CDCA8 CDH13 CDK5R1 CFAP251 CFL1 CLDN10 CLEC4G CLSTN2 CSNK1D DAP3 DBT DHX57 DMD DNAAF5 DNALI1 DVL3 EIF3B ELOVL1 ESM1 FCGR2B FCN2 FERMT2 FIGNL1 FOXK2 GIMAP4 GPM6A GPM6B GPRIN1 HAND2 HDAC11 HGF HHIP HMGCLL1 HRAS IER2 IGSF3 IKBKG ITGA9 KMO KPNA2 LHX2 LIFR LRP11 MELK MMUT MSANTD3 MTFP1 MTUS2 MYEOV NABP2 NOL6 NOP2 NTRK3 OIP5 PCDH9 PDGFRA PDZRN4 PITPNM3 PKMYT1 POC1A PRIMA1 PRMT3 PTPDC1 PTPRD RBMS3 RUNX1T1 SAC3D1 SAE1 SEC62 SEMA6D SFRP1 SFRP5 SLC16A4 SLC25A43 SLC41A3 SMYD5 SNCA SNX2 SPC24 SPRY2 SQSTM1 SRXN1 STEAP3 SYNE1 SYT1 TAF6 TKT TMED9 TMEM106C TMEM97 TOMM40L TOP2A TRIM47 TTC39A TUBB4B TXN TXNIP UBE2M UNK UNKL WDR4 XTBD1 ZBTB33 ZEB2 ZFP1 ZNF544 ZRANB1

Column: ijbsv18p0637s2.xlsx-15_baseline_of_52_circRNAs-Unnamed_5
Caption: Supplementary table 2  Click here for additional data file
Genes (43): ACTR2 ADCY7 AFF3 ANKRD11 ARID1B ASH1L BACH2 BRWD3 CASK CCNB1 CCNY CELF1 CHAF1A CNPY3 DHDDS DYRK1A FAM13B FNTA GOLGA4 HAPSTR1 KANSL1 LNPEP MINDY3 MVP NBAS NOLC1 PHC3 PHLPP2 PHYKPL PPP1R12C PREX1 PUM1 RAB11FIP1 RCL1 RIPOR1 RSL1D1 SLC2A13 SMARCC1 SRSF5 STIL STK40 ZEB1 ZFY

Column: ijbsv18p0637s2.xlsx-20_61_mRNAs_p_0_05-sheet_20_61_mRNAS_with_survival_pvalue_0_05
Caption: Supplementary table 2  Click here for additional data file
Genes (61): AATF ADCK2 AIFM2 ALG3 ARF4 ASGR1 AURKB B3GNT5 C8A CCDC137 CCNB2 CDC20 CDC25C CDCA8 CDK5R1 CFL1 CSNK1D DAP3 DBT DNAAF5 EIF3B ELOVL1 FIGNL1 FOXK2 GPM6A GPRIN1 HDAC11 HRAS IGSF3 KPNA2 LRP11 MELK MSANTD3 MTFP1 NABP2 NOP2 OIP5 PITPNM3 PKMYT1 POC1A PRMT3 PTPDC1 SAC3D1 SAE1 SLC16A4 SLC41A3 SMYD5 SQSTM1 TAF6 TKT TMED9 TMEM106C TOMM40L TOP2A TTC39A TUBB4B UBE2M UNKL WDR4 XTBD1 ZNF544

Column: ijbsv18p0637s2.xlsx-21_5_ceRNAs_networks-Unnamed_4
Caption: Supplementary table 2  Click here for additional data file
Genes (5): AURKB GPM6A GPRIN1 SMYD5 UNKL
